Paper: PMC8489073
Source: Rummagene, which extracts columns of genes from supplementary tables. Genes are given as human symbols even where the study used another organism, and not in the table's order.

Column: 12943_2021_Article_1422.nxml--Synthetic_lethal
Caption: discovery of synthetic lethal partners to inhibit tumor growth in KRAS-mutant cancer cells (Table **4**)  Genes involved in synthetic lethality of mutant KRAS-dependent cancersANAPC1ARHGEF2BCL2L1 (BCL-XL)BIRC5 (survivin)CDK1CDK4DHODHFGFR1GATA2MAP3K7 (TAK1)PLK1PRMT5PSMA5SHOC2SHP2 (PTPN11)SNAI2STK33TBK1WT1XPO1YAP1
Genes (17): ANAPC1, ARHGEF2, CDK1, CDK4, DHODH, FGFR1, GATA2, PLK1, PRMT5, PSMA5, SHOC2, SNAI2, STK33, TBK1, WT1, XPO1, YAP1
